Paper: PMC8022592
Gene lists read by software from the paper's tables and supplementary files (Rummagene). Names were converted to human gene symbols, whatever the organism studied; row order is not kept.

Column: NPH-229-2120-s003.xlsx-Table_S1-Table_S1_Human_QRT-PCR_primers_used_in_this_study
Caption: Table S1 Human qRT‐PCR primers used in this study. Tables S2 Inhibition values for Arabidopsis mutants on breast cancer cells. Tables S3 List of 1757 FOIs across all treatments in positive and negative ion mode obtained using massprofiler  Click here for additional data file
Genes (8): ACTB, CCND1, CCND3, CCNE1, CDC6, CDK2, PCNA, TCEAL1
